Paper: PMC6925949
Source: Rummagene, which extracts columns of genes from supplementary tables. Genes are given as human symbols even where the study used another organism, and not in the table's order.

Column: peerj-07-8278-s002.xlsx-Sheet1-Gene_Name
Caption: The phenotype-genotype correlation of the study participants having likely pathogenic variants  Click here for additional data file
Genes (15): ADGRV1, CHRNA4, CNTNAP2, DEPDC5, EFHC1, GABRG2, HCN1, KCNB1, KCNT1, PRICKLE1, RELN, SCN1A, SCN9A, TSC1, TSC2
